Paper: PMC9005190
Source: Rummagene, which extracts columns of genes from supplementary tables. Genes are given as human symbols even where the study used another organism, and not in the table's order.

Column: elife-74101-supp2.xlsx-S2A_List_of_Receptor-Unnamed_2
Caption: (74 receptors), considered for pre- or clinical drug development (6 receptors), or pathophysiologically relevant (**Supplementary file 2A**)  List of tested receptors and ligands, along with the raw Emax, absolute pEC50 and their corresponding double normalized (dnor) values.The Emax (in % of vehicle response) and absolute pEC50 values deduced from concentration-response curves for the 100 GPCRs tested as well as the double normalized Emax and pEC50 values calculated are related to Supplementary file 3 and Figure 3, respectively
Genes (93): GPR183, HTR1A, GPR39, GRM4, CHRM1, MC4R, F2RL1, CHRM2, LPAR1, CHRM3, CHRM4, AGTR1, DRD2, PTGER4, CCR6, ADORA2B, LPAR2, AVPR1A, MC3R, ADRA2C, F2R, BDKRB2, SSTR2, HCAR3, NPY5R, GRM6, ADORA1, HCAR2, FFAR3, GPR65, BDKRB1, C5AR1, ADRB1, CXCR5, CXCR4, DRD1, ADORA2A, CCR5, ADRB2, GRM5, CXCR2, OPRK1, EDNRA, GLP1R, CYSLTR1, GRM8, PTGFR, CRHR2, GCGR, OPRM1, GLP2R, LTB4R2, PTGER3, ADRA2A, GPR68, GPR4, S1PR1, PTGER2, GNRHR, PTH1R, OPRD1, OXTR, HTR2C, ADRA1A, CNR2, HRH1, GRM2, LTB4R, DRD5, ADRA2B, MTNR1A, HCRTR2, HRH2, HTR2B, PTGER1, GPBAR1, ADORA3, GPR84, HTR1B, NPFFR1, OPRL1, NPFFR2, NPY1R, CRHR1, APLNR, GHSR, HTR1D, HTR2A, CNR1, FFAR2, CCKAR, MTNR1B, CYSLTR2
